Source: Rummagene, which extracts columns of genes from supplementary tables. Genes are given as human symbols even where the study used another organism, and not in the table's order.

Genes (13): CDH1, CTNNB1, HHIP, PAK1, PTCH1, RAC1, SHH, SMO, SNAI1, SNAI2, SUFU, TWIST1, ZEB1
Column: pnas.2424377123.sd01.xlsx-Dataset_S1_-_Nodes-associated_gene_s

Genes (12): GLI1, HHIP, LEF1, PAK1, RAC1, SHH, SMO, SNAI1, SNAI2, SUFU, TWIST1, ZEB1
Column: pnas.2424377123.sd02.xlsx-Dataset_S2_-_Interactions-source_node_name_in_model; pnas.2424377123.sd02.xlsx-Dataset_S2_-_Interactions-target_node_name_in_model

Genes (8): GLI1, HHIP, SHH, SMO, SNAI1, SNAI2, TWIST1, ZEB1
Column: pnas.2424377123.sd03.xlsx-Dataset_S3_-_Perturbations-perturbed_node_in_model

Paper: PMC13225619
